Gene lists read by software from the paper's tables and supplementary files (Rummagene). Names were converted to human gene symbols, whatever the organism studied; row order is not kept.

Genes (432): BMPR2 HNRNPM DDX3X F11R PQBP1 CTTN COBL MAGI1 MAPK13 AGPS EPHA7 PGRMC2 CEP170 H2AX ABI1 CNP GPSM2 TLN1 SCAF8 UTRN PIN4 FAM171A2 RPL14 PARP2 PACSIN2 CDC20 IL13RA1 EEIG2 GDI2 HNRNPK VIM PABPC1L KIAA1671 TMEM74B SCAMP3 HNRNPAB ABI2 ARFGAP3 WEE1 SRP14 PAXIP1 CDKL5 ACAT1 DLG5 ELMO2 RPL10A TEC CD164 EFNB1 PRAG1 RPN1 SYNCRIP HNRNPA0 PTK2 SYTL4 ADGRG6 INCENP CCDC88A MTMR10 CPNE8 UBXN6 LGR4 SON PRKCD MRPS31 WASL NXF1 ZC3HAV1 CEMIP2 SLC14A2 CDK5 ATP5IF1 FRAS1 CNNM1 ENO1 RPS2 MARK3 PSD3 SLC25A5 PTPRF BUD31 PTBP1 PARD3 ZDHHC5 RELA AMOT SLC35B3 PES1 CAPRIN1 PPP1R12A STX6 BRI3 LASP1 H4C1 IL6ST RPL27A GJC1 TIAM1 CBLL1 CDK9 PTPRA CANX PIK3R3 YTHDC1 GJA1 EIF2AK2 AKAP13 ERBIN BASP1 PAPSS1 PLEKHA5 NECTIN3 PTPN9 AFDN HNRNPC SNRPA1 MINK1 UNK PAK4 DCBLD1 ZNF768 ANK2 DLG1 PTPN18 PDK1 RASSF1 CMTM4 PLXNB2 TAOK1 SMARCC1 RPS24 PCDH7 TXNRD1 NHLRC2 CNKSR3 SCAPER SYK RBM3 TASOR ZRANB3 DOCK5 ARAP2 MAZ TGOLN2 PTPN2 F2R STAT1 CTNND1 DLG3 TJP1 DRG2 ALK LSR FRS2 HNRNPA2B1 RHOT1 SNRNP70 NHS PDCD5 SRRM2 CDK20 PPIA PI4KA ARHGAP12 SDCBP SLC4A7 DDX54 EEF1D VASP TNK2 DCXR PLEKHN1 PEAK1 MDH1 SRSF6 MDN1 BRK1 LMNB1 ARHGAP35 BPTF SEMA4C CILK1 HIPK3 NT5DC2 ARHGDIA EPB41 FAF2 RPL8 SAFB RNF25 NEDD9 HSPD1 IRS4 DSG2 TES OCLN CGN TAF15 UNG REPS2 CDK16 CD2AP ARPC2 TNS2 PPP1R18 RBBP6 FLT1 LMAN1 HNRNPR DAPK3 ENTREP3 HNRNPD PRPF31 ITPA RPL13A PRRC2A HNRNPL DDB1 KIF20A MAGI2 KAT6A RBM28 MTA2 G6PD SNRPD2 HNRNPA1 SPATS2L PRRC2C PAG1 PKP3 PARD3B PKP4 HNRNPF FLNB PIK3CB CLDN3 RHBDF2 CDK1 RAPH1 SPTAN1 PARP1 RPS27A UBR5 PHLDB2 PPP1CA ALDOA DHX9 ZFP91 ANXA5 FIP1L1 JUP MYO1B TSG101 CAVIN1 MRPL22 PXN MAPK14 NDUFB10 PHB2 HGS LAMTOR1 RPL35A FUBP3 CDCA2 MAPK7 HDLBP CLK3 SDC2 ROBO2 SMN1 PALS1 ZNF687 DBNL RPS5 ROBO1 RPL37 RBM14 YJU2 SHC1 RPS25 ERH SF3B3 GAB1 PDXK SRCIN1 PLEKHA7 SHANK2 SF3B6 SRSF2 PIK3R1 CIRBP TPX2 BAZ1A DOK1 IK RBMX RPL29 OAT FUS OCIAD1 BCS1L LEMD2 ACOT7 MCM7 ESYT1 FLNA GMDS PTPRK RACK1 EGFR ITPRID2 BUD23 ARCN1 TAGLN2 ARHGAP39 PA2G4 APTX SHB SMC3 GPRC5C HNRNPUL1 SLC7A11 CLDN7 RPS3 KCTD12 KIT PHB1 EEF1B2 CORO1C EPB41L2 NUCB1 DSC2 UQCC2 TNK1 TTYH2 ATP7A EXOSC6 ARHGAP42 PELI2 RPS9 SCARF2 RPL5 EPS8 MID2 KIRREL1 LYN PDHA1 PABPC4 GART EFNB2 BCLAF1 ADAM9 FLVCR1 WIPF2 CTXN1 SRSF3 BCAR3 RPL15 PKP2 EMD MPZL1 EIF4A3 FER IQGAP1 ABL2 TYK2 CAV1 EIF4ENIF1 FLOT1 RBM15 CMTR1 CPD PRP4K SLFN11 HSPE1 CHCHD3 PAPSS2 WTIP SRSF10 SV2A SRSF1 SACK1B ATP5F1B TJP2 RPL4 PLCG1 TSPAN3 MAPK12 ATP5PO PSMC1 DYRK3 SERINC5 FLRT2 SNW1 RPL38 RPS11 MAP4K4 PIK3R2 PTPN11 HNRNPU SVIL YBX1 FLNC YWHAE ALYREF OBSCN HDGFL2 DCBLD2 RPL23 PPP1R11 RRP9 ESYT2 PGK1 SEC62 SLC25A10 YBX3 CDK17 ANKRD26 DDR1 DLD SIRPA EPHA2 TRAP1 SSBP1 APLP2 PTTG1IP MPRIP RPL9 RAB13 MAPK3 ATG101 LARP4B
Column: LSA-2021-01202_SdataF1_F2_F3_F4_F5_F6.xlsx-Fig1C_2-Gene_names

Genes (2056): ATP5PO PFKL PSMD9 SCD TFCP2 PSMA2 SMAP1 PFDN2 EPCAM SKA1 INTS7 CFAP20 BPHL SRI PREP ATP6V1A NDUFS7 EIF3B PRPS2 TXNDC5 CLTC TMED5 HCFC1 RAB34 ROCK1 SEL1L WDFY1 GIT1 EPHA2 POLR2A SEC22B CNPY2 LAMC1 BSG EEA1 TM9SF2 SEPTIN11 DPP9 PRUNE1 MCM3 AP2A2 VPS4B DDB1 RPL18 GEMIN2 SAMM50 ACTG1 UTRN GNG12 CAPN2 WDR70 SRP54 CASP3 MPI ASCC3 NAA25 GOT2 KRT18 FBN2 NT5DC2 ADSL UBA1 EIF3M TBCA ATP5F1B RTN4 PHGDH RPS3 RBM10 ANKFY1 PYGL STAMBP COPA CCT7 TSLIG3B KIF5B FAM120B ACTN4 SNRPE SEC23B MOB4 CADM1 IGF1R AP3S1 CLCC1 CAPZA1 GSTP1 SERINC1 HINT1 LCP1 ZC3HAV1 LANCL2 RAB8A ALDH6A1 DIP2C CIAO1 PHB2 MRPS18B CAP2 EPS15L1 EIF5 PIP5K1A RPL6 GOPC PRPF8 OBSL1 TUBGCP3 EIF6 AHSA1 RPS21 TBCD FARP2 API5 GDPD1 SUMO1 UBE2I TOR1AIP2 TMX4 HDLBP DNAJC9 GNB2 MPST DHRS7B PSMA7 DLST KIDINS220 PIGS RHOB TES HNRNPD ACTR3 TMX1 RPL11 TBL2 SSRP1 GATD3 WIPI2 UGGT1 GJA1 HIBCH STRAP HSPE1 BKGD RBBP9 EPHA7 CPNE1 QPCTL MAP7 GCLC UNK PDIA4 GPRC5C DPY19L1 NDUFB5 STX7 FECH ANKS1A MYO6 VPS33A RPS2 MAPRE1 PRKAA1 RPL13 MAT2B PPA2 DMD ATP1A1 TLE3 BANF1 NAE1 GBF1 ANXA4 USP5 QPCT EHD1 MTCH2 CALU COPS3 DNAJC7 NDUFA2 RAB13 ABCF2 MAGED1 STXBP2 DNAJA1 MED25 SRSF3 STX18 PKP2 NHERF1 CMBL CCT5 PPP1CA RPA1 STAU1 RBX1 DOCK4 EIF3I AS3MT SEC61B TPM4 GBE1 LYN DERA NUP160 HADHB TCP1 MATR3 UBFD1 IDH3B EXOC4 STAM2 CDK16 USP10 ELAVL1 TAP1 GRIPAP1 RARS1 SCFD1 SLC25A1 ACSL4 STAM NDUFB11 MRPS11 GIPC1 TXLNG ACOT9 MDN1 PCBD1 AAAS LIMD1 SRSF7 ACOT7 PRKD2 RUVBL2 UBXN6 LRPPRC HNRNPM NUDT5 EIF3D NONO NIPSNAP2 RAB6A GNB1 MYO5B RAB5C CIAPIN1 RAB9A LTBP1 DDX1 FABP5 RPN1 CTBP1 PDCD5 SARS2 ATP6V1H TTF2 NDUFB4 SH3GL1 NDUFS1 ARFGEF3 VCL TXNDC12 MXRA7 DUSP3 AHCYL1 DLAT SDHA PIP5K1C STIP1 PDCD6 PRDX3 PA2G4 RAB23 IFNGR1 SEPTIN7 ABRAXAS2 LBR DPYSL3 DTNBP1 GSPT1 SGTA RPS23 HAT1 COPZ1 GPC4 ZMPSTE24 RAB21 HOOK3 PDIA6 ILK VPS26B FMNL2 RANBP1 CLPX TNFRSF10B IFT172 HSPBP1 DCPH1 VPS4A ZC3H7B RELA PTPN9 DNAJB11 IPO4 NDUFAF3 NUP155 MRPS27 PPIB EIF4G3 DPYSL5 GRHPR EDC3 DYNC1H1 PFDN5 DCTPP1 CWF19L1 PTPRK FBLIM1 EIF2AK2 PKP4 PLEC MSRB2 AMOT SLC1A5 FBXL20 ABCE1 BASP1 MT1X ANKLE2 DNAAF5 GALNT2 DCAF7 DNAJA3 YWHAQ NUP93 STXBP3 SSR4 CBR1 ATP5F1C PIP4K2C GPD2 UBA6 LGALS1 GPX1 SRSF1 ACOX1 SLC25A6 NUDCD2 MARCKSL1 RPL23 MBOAT7 CCT2 CPT1A CUL5 HSP90AB1 IARS1 PALLD EPPK1 UBQLN2 NAP1L1 EWSR1 EXOC6 HTRA2 RPN2 APBB1 AKR1B1 TEX264 RO60 CCAR2 ERLIN2 RPRD1A DDX5 HSP90AA1 HADHA LSS TM9SF3 UBTF CAPZB TOP2A TRMT112 LDHB SPAG1 NUMB TMEM109 SLC25A10 KHSRP PTGES3 NDUFV1 STRN4 ACACA MTHFD2 SFXN1 ITCH C17orf75 CSNK2B UQCRH GRSF1 NUCLEOLIN RPL18A NOLC1 SUCLG1 SLC30A1 KLC1 WARS1 SRR SHTN1 IKBKG IVNS1ABP SMC3 NAA15 ALDH4A1 CRKL ACSL3 CTSD GPS1 AP2B1 PGAM5 RPS8 RPL27A GSR SNRPD2 RADIL PPIA OAT RPS11 PMPCB RABGEF1 INF2 EPB41L2 FSCN1 SBDS SF1 LMNB2 DRG1 BAG5 TAB1 CYFIP1 LIN7C SUMF2 ATP5F1D SSR3 MAP4 PCNA CBL FHL1 IGF2R ZC3H15 HSPH1 ATP5MF TIPRL ZFR ETF1 SNRPF CBX3 EXOC5 CASP7 ATP11C TRIOBP COPG1 MACO1 EIF3L NEMP1 RNF14 PSMA1 FLII TAF10 RPL36A PON2 MCTS1 PPIH COPB2 MSI2 ABCD3 SLC12A2 RPL34 RPL7 WASHC4 TMTC3 PPP1R18 RANGAP1 TAOK1 DBNL TOMM22 PPP2R1A PRDX1 BAIAP2 NDUFS3 PFAS PEG10 SKIC8 BROX PDLIM5 YTHDC2 VASP PLOD1 HAGH ETFA PAFAH1B1 PSMB2 OSBPL11 VARS1 FAHD1 FAM8A1 HM13 FKBP8 GLG1 PMPCA BABAM2 PBK SWAP70 CYB5R3 CAD ARF5 GDI2 METTL13 HSPA4 TIMM50 DSC2 OTULIN IDH2 FEN1 RAB14 SPTLC1 ERP29 ARL8B CD99 PLD3 AK2 COLGALT1 HSD17B10 SKA3 WFS1 MYO1C POLR1C TRAF4 RPL27 ACLY ZNF207 PTDSS2 SYNRG SLC25A4 SRPRA MAP3K7 DYNLRB1 SPIN4 GATB PFKM APLP2 EHBP1 HBS1L HNRNPUL2 RFC5 SRM SERPINB6 PM20D2 STMN1 EGFR MDH1 PRKCA ABLIM1 DCTN2 NEDD1 XPO7 SCAMP2 RPL9 LARP4 LMNB1 GLRX3 FTO CYP4X1 AHCY NSF WBP2 G3BP1 UFSP2 JPT1 RPL22 PLCG1 ASAH1 PAK2 OTUB1 PTP4A1 SRP19 SDCBP KLC4 UCHL5 CLUH SURF4 SSU72 NUP107 ATP5F1A ALG1 CSTF3 SUB1 HSPD1 RHOG YTHDF2 PSMC4 HNRNPAB PPIF CLPP SEC24A CSNK1E HACD2 MTPN CAST RALB PRKAB1 TTC4 SMS CD2AP EIF2A CDV3 MLLT11 FNBP1L BCKDHA XPO1 EBP ADD1 HNRNPK TPT1 GLO1 CAV1 LMF2 CYFIP2 RPS17 GLS C12orf57 PSMD3 BCCIP FLOT1 SF3B1 NT5DC1 UBL5 HDGF B2M SLC27A3 ATP13A1 NPM1 HGS YTHDF3 ARHGEF2 CDK4 HSPA9 RAB7A UBAP2L TIMCC YWHAG LIMA1 SNAPIN FUBP1 DNM2 MCM2 SNX6 PDHB TBC1D15 RPS20 GET4 SEC16A BIRC6 GNAI3 TCEA1 SNRNP200 IDI1 NNT TK1 RELCH PSMD10 STOML2 DYNC1LI2 PIN4 SF3A2 DOCK11 ROCK2 RPL37A STEAP3 EIF2B3 RAE1 NOTCH2 G6PD ECHS1 RFC2 TAF9B TXNL1 ERBIN ALDH16A1 MYDGF UBR4 TACO1 TRAPPC8 PPIL3 ACTN1 HYCC1 CDC50A PIK3R1 PURB CSTB NUCB2 SLC35F6 DHCR7 ALG9 USP7 HINT3 ITM2B PSMF1 CDC37 ERH LRRC59 DNAJB1 GRPEL1 RNASEH2C CAMK1 SKP1 FKBP10 TRIP13 NUP50 FTSJ1 EIF2AK3 COPS8 UBXN4 BUB3 P4HB WDR77 MYH9 DDX3X ASPSCR1 LASP1 AIMP1 ANXA7 CLPTM1L MSH6 LMNA VAMP8 MTHFD1 ESYT1 IGF2BP3 ATL3 ILF2 NBAS TMEM33 TSG101 LAMTOR1 ADAM10 RRM2 PTPRF PEF1 SEC24C WDR6 TALDO1 TOMM40 TACC3 PRAF2 GMDS SLC3A2 ERO1A NAPG CLPTM1 TXN ALDOA P4HA1 SLC25A5 HSPA14 GDAP1 TMEM214 PYGB NAPA USP14 PPP2R2A PSMC3 HECTD3 GLA PGP VPS26A NUP35 DNAJC10 SSR1 PRKDC PAPOLA KIF2C SPCS2 RAB10 POLD2 EIF2S2 CSRP1 IVD ARF6 NDRG3 SYAP1 DHFR ESD LPP CERS2 VPS18 CDKAL1 RAB2B AKAP12 GLRX5 ELAC2 GNA11 IFT25 SLC25A11 KIF11 ALDH1B1 PELO GANAB SPTLC2 DCD GEMIN6 TMED9 RAB5B TMED7 SKIC3 NUDT21 CD81 TOM1 UBE4A COMT PRPSAP1 PCK2 NCAM1 RAN HSD17B12 DERL1 CLASP2 PSMD11 FN3KRP RPS28 SUPT5H MTAP IPO5 ALDH18A1 SNRPC RPLP1 VCP LSR CEP55 ASPH PRMT5 CLTA HACD3 MARCKS SLC16A1 MSH2 MOV10 PSMD2 MMS19 ANK3 RPL7A RNF214 IRF2BP2 DARS1 NAMPT GSTK1 CDK5RAP3 GORASP2 TP53 PSMA6 DUT CDK1 STUB1 SORD DYNC1LI1 PSMG2 SEC11A RBBP4 MRPS9 ARL3 SRSF9 NUP37 LCLAT1 ILF3 OSBPL9 OGT PSMD6 RTN3 ARIH2 ITM2C CLINT1 ZNRD2 CS UBE2J1 KNTC1 CMPK1 ARPC4 CCT6A DICER1 ELP1 CCT3 USP15 RAB4A SEC24B DEGS1 TRA2A EIF2S1 RPL35A TRMT10C HEXIM1 ACAA2 YBX1 PSMB7 UPF1 RDH11 SLC25A13 GTPBP1 SLC33A1 NRAS COMMD4 OPA1 SIRT5 CPOX CAP1 WNK1 PRDX4 PSMD1 COPE NDUFA9 PRPS1 BTF3 GAPDH RNGTT AUP1 PPM1B ACTR10 LPCAT1 ERGIC3 NDUFS2 ARPC1B LLGL2 PDHA1 HYOU1 SEPTIN6 PKM PPP1CB PKN2 HECTD1 LYPLA1 TWF1 RPAP3 CKAP5 POLDIP2 DENR PSMD12 MEAK7 LTA4H POLR2E SLK ARPC3 MAT2A CAND1 IMPDH2 RABEP1 DNPEP MPDU1 GATD1 ANXA6 DIAPH1 BCKDK PRMT1 PTBP1 RPS4X ABI1 SSB ISYNA1 COX5B HNRNPH3 SOAT1 CAT CDH2 SMN1 KIFBP ODR4 TLN1 AIFM1 TFRC PFKFB3 SMCHD1 UFM1 UBXN7 DSG2 ELMO2 ARF4 SPIN1 LRRC47 EIF3H RCC1 DCXR LRBA RAB2A ATP2A2 USO1 ATP2B1 GSTO1 DSP PHF5A NUP133 PLOD2 RPS14 EIF4G1 TMX3 FASN IGF2BP1 TP53BP2 SEC13 MPP1 GNAI2 RDH14 DDX39B PDXDC1 RHOT1 FUS KARS1 SEC23IP PSMB3 TIAL1 GAPVD1 VDAC2 NUP62 NCAPG ADRM1 RHOA SELENOF ZW10 SULT1A1 ATP6V0A1 NEO1 LLGL1 CDC42 MAP4K4 NUP85 SNX3 NEK9 ATIC RAB3GAP1 CAMK2D DNAJA2 EFHD2 COX4I1 SQSTM1 PI4KA CTSA SLC35B2 PSME1 MAPK1 KHDRBS1 PSMC2 VPS28 HPRT1 COPS2 PEX19 AP1M1 FERMT2 AAR2 HLA-A PIN1 TCOF1 AARS1 ATP5MK MCM4 RPS6 HNRNPH1 MDH2 TTK PSMA3 NISCH TKT RPS12 PFKFB2 CTNNB1 RPL4 AASS FKBP5 ACAD9 SSBP1 LGALS3BP GOLGB1 PSMD14 RPS24 DYNLL1 UQCRC1 CACYBP NUP210 FLNA TMED10 UQCR10 ABCB7 EIF3E SCYL2 RPA2 EPS15 CTNND1 PNPT1 DNAJB12 AASDHPPT UBAC2 PDLIM1 HNRNPR DPF2 NDC1 COX6A1 MSN RCN1 BAG2 CCDC47 SAR1A ARHGEF1 SLAIN2 IPO8 PLS3 FADS1 UBE2L3 RIMOC1 SLIT2 RAD50 ATP1B3 STK38L RER1 PLXNA1 ALDH9A1 ARPC5 RNF7 AGFG1 EMC8 DDX39A TRAFD1 VPS16 NDUFB9 LAP3 RAB11FIP5 ALDH2 TMOD3 CCDC50 BZW1 IQGAP2 SNX17 DIP2B CARM1 UACA HIP1R RANBP9 SNX9 RUVBL1 AP3B1 PRKAR1A WDR1 AGPS PITHD1 GNAS RPLP2 COPS7B PRKRA GART RFTN1 CLNS1A GOLGA3 POFUT1 PDIA3 PPFIA1 GINS1 SNRPB2 SNU13 TTC7B CFL1 IBA57 PCBP2 SCRIB RAP1A CZIB PPP6R3 NCDN DARS2 DOCK7 MTX1 FKBP3 OCLN PGD FARP1 MRPL38 IMPDH1 NAA50 PEBP1 PDCD6IP RPL14 UBE2M IGBP1 TECR FARSB EEF1G RPS9 UGP2 ECH1 MMUT VBP1 ZFYVE16 ANXA1 CCT4 HK1 SDF2L1 QKI EPB41 SLC25A3 EEF1E1 IKBIP WDR26 RAB5A NEDD4L PIP4K2A IDH3A CALD1 PDE12 RNF5 HDAC2 POLR2B NT5C2 CPSF6 ELOC TUBGCP2 THOC3 ADAR NFXL1 ARCN1 CCDC6 RANBP3 PPME1 GPI EXOC8 CNOT1 TAF15 S100A10 TYMS CUL3 NUP88 NDUFAB1 SCP2 MCM7 NDC80 RPL10 UGDH SPAG7 EXOC1 TXNRD1 XPO5 COPS4 APP VPS13B CDC42BPB NADK2 SLC39A14 PRDX5 TMEM59 DENND4A TMPO COPS5 PKN1 UFD1 NPM3 NXF1 TMEM165 AGPAT1 ALDH3A2 DDI2 MAP1B GOLGA2 EML4 TBCB CARHSP1 ERVMER34-1 OSBP SNAP23 CLIC1 GRWD1 EPN1 CYP51A1 S100A11 SRPRB MRE11 RPL13A RPS7 NAGK ATXN10 NDUFA10 PRRC2C LARS1 TXLNA STAT1 SRP14 MVB12A CUL1 LSM12 EMC7 KDSR DNAJC2 SARM1 UBE2V1 ESYT2 MYH10 DSTN LTN1 MRPS22 GLUL UBE2G2 FLOT2 SPTAN1 ZPR1 FAH TXNDC17 DEPDC7 RPL24 CNP EIF4G2 SLC27A4 METAP1 MPZL1 RNPEP BAG3 UQCRC2 CCDC88A GALK1 HSPA4L SACM1L ALK IPO7 PAICS YWHAZ ITPR2 MIF PARK7 ITPR3 ARL6IP5 APMAP SNRNP40 ELOB UBE2O PABPC4 GPX4 TUBB CHORDC1 C8orf33 HSD17B4 ITPA USP11 TNPO1 SLC5A6 ACO2 SRPK1 MTHFD1L PSMD13 VDAC3 HNRNPDL STX5 EZR RP2 FBXO22 TRUB1 ACOT13 STK3 IPO9 DCTN1 PPIL1 SF3B3 BLOC1S2 MICU2 C1QBP PSMB6 CSDE1 PLXNB2 BABAM1 GAK AARS2 HAUS4 MAP2K2 HNRNPA2B1 EHD4 XIAP U2AF2 PFKP ELOVL5 HUWE1 NDFIP1 CBFB RABGAP1 ERLEC1 CNDP2 DNM1L GHITM LMAN1 LEMD2 NDUFS8 TFG XRCC6 FDXR STK38 PEPD COPG2 DCTN4 TBCE DHCR24 ARIH1 EIF2D TRIP6 NASP LDAH ALG5 PACSIN3 CHERP THUMPD3 SND1 CKB SHC1 NPLOC4 PICALM ALDH7A1 RBM14 SNRPD3 STT3A ACTR1A CAPN1 KLC2 PHB1 RNASET2 RRBP1 DLGAP5 TUFM TMT1A SERBP1 ADAMTS1 PAWR PDCL3 CCT8 AKR7A2 OGDH COPS6 STT3B SNRPA1 PRPF19 GPKOW SNX27 VAMP3 TMED2 CISD2 PCMT1 MYO1B CLIC4 MED23 PABPN1 RANBP2 RALY ATP5ME HNRNPF EFR3A TPM3 RTCB PRDX2 DYNC1I2 ERC1 RECQL GNPNAT1 HMOX2 YARS1 BOLA2 EPRS1 VPS35 NME1 RASA1 MANF VPS29 PRKAR2A NUBP1 EEF1B2 PGRMC1 OPTN TRAP1 TUBA1C FLNB CASK CALR CCAR1 TUBB6 HNRNPA0 AP1G1 SYNGR2 MAPRE2 EIF4B PLEKHA5 MCCC2 YWHAE HNRNPL GMFB EPB41L3 ACAT1 AGL TUBB8 LDHA ME2 PPP5C RPS27 ARFGAP3 RNF213 ERBB2 YWHAB INTS4 MRPL23 KPNA3 TNPO2 EIF3F PBDC1 SEPTIN8 ITGB1 HEATR6 ATP1B1 ANXA11 CTTN DPM1 SMAD5 PARP1 MYL6 CSK EXOC7 TARS1 HCCS MAGT1 DSC3 TUBB2A AP2M1 PTS RAC1 MFGE8 PSMA4 PITPNB TMEM205 MARK2 ACTL6A EDC4 VDAC1 RPS19 DNAJC1 CDC42BPA PAK4 REPS1 ARHGDIA MRPS35 EIF4A1 AP3M1 FNDC3A TBC1D5 ATXN2L PMM2 ATP6V1B2 CLPB FKBP1A GTF3C5 GGCT HNRNPA3 BLMH EEF2 NIBAN1 RAB1A NAA10 PGK1 PSMG1 PCBP1 CDK5 KPNB1 ERP44 WDR44 RPL5 TMEM97 EIF4A3 PPP1R12A RBBP7 RPL31 COX7A2 THADA PTPN23 POLR2H CC2D1A GSK3A COPS7A OCRL PACSIN2 VAPA SORT1 APPL1 NDUFA5 RPS16 EIF3A NCBP1 EPS8L2 MPG NAP1L4 AK1 OSBPL1A PPA1 LMAN2 GRB2 BORCS6 LAMTOR5 LYPLA2 CSRP2 ECD GFPT1 MOGS CBX5 ALDH5A1 HSPA8 ASNS PTPN11 DAZAP1 SH3GLB1 CTSB TPI1 PFN1 NSUN2 RAB32 CDC27 PGM1 NIP7 XRN1 EMC2 FUBP3 BLVRA NDRG1 SH3GLB2 PPID MACF1 OLA1 ENO1 RFC4 HARS1 MRPL45 RPL32 XPOT RPL3 PITRM1 RNMT BAG6 GEMIN5 PRKCSH MRPL19 ANP32A RNH1 FAR1 IFIT5 AIMP2 NHLRC2 FXR1 PRKAG1 CANX ADSS2 HSPA5 LIMS1 JAK1 IDE ATP5PD PSMA5 UNC45A IRS4 PREB CALM1 SFPQ DDX6 UBA2 SUPT16H RAI14 BAIAP2L1 PAIP1 EIF4E AKAP13 UBE2Z PUF60 XRCC5 ACBD3 NUFIP2 TAF4 GRN SHMT2 PSMC5 STRN3 SNX2 CARS2 PIP4K2B MON2 SUGT1 MTMR1 MIA3 MT-CO2 SRP68 CNN3 MRPL14 ARHGAP1 FLNC SNX5 COPB1 RAD23B CUL4B TIGAR PSMB5 GLOD4 RPS6KA3 SRP9 CRYZ CORO1B UCHL1 FDFT1 NANS UFL1 RAB35 AP2A1 SPTBN2 HMGCL NCKAP1 AP1B1 SDHB PDLIM3 ZYX MALT1 TAGLN2 UBAP2 SPCS3 KPNA2 HNRNPU DDX17 CSE1L ACADVL ATP2C1 DHX9 FKBP14 SMU1 ABR MCM6 VANGL1 INPP4A GGH IQGAP1 REEP5 SLC16A10 FAM3C EFTUD2 TEX2 MRPL3 SF3A3 SAE1 PXN AKR1A1 ZRANB2 ANXA5 ACADM SERPINH1 NTPCR CAPZA2 TSN DPYSL2 ATAD1 EXOC2 INPPL1 RPL15 UBXN1 PGLS CLASP1 MLEC SEC61A1 VPS33B THOP1 COXFA4 YKT6 RHOT2 EMC1 SAMHD1 RPL21 PSMD4 MTMR6 PLAA H4C1 SMC4 CNOT9 STXBP1 PPP2CA COX11 VAMP7 POLR2G NACA TENT5A RPSA DDOST NUP214 FAF2 SOD1 HEXB GSTM3 GIGYF2 VIM SEC23A IARS2 PARVA SNX1 FKBP4 DGKE PDHX RPL23A G3BP2 PSMD8 TTLL12 SMAD2 DBN1 LSM14A GDI1 ACADSB ATP5MG H1-2 STX12 DHX15 HLA-C ACTR2 AIP RMDN1 PFN2 SBF1 ABHD12 RPS3A PYCR2 SEC31A OXCT1 MED20 RPL12 COMMD3 SARNP RPL10A PYCR3 PSMD7 VAPB YES1 SRRT MRPL37 UBE2A LRRC40 HINT2 PIH1D1 BLOC1S5 SHMT1 CPVL PPM1G HADH SMAP2 ATP5PB CNNM3 SVIL CKAP4 NDUFA13 RRM1 PTPN1 SPAG9 NSDHL TWF2 GNL1 DHX30 EIF4H CRELD2 ITGA6 NMT1 PLOD3 ARMC6 PPIL4 CORO7 ATXN2 EIF3G TMUB1 CTNNA1 PAFAH1B3 DDRGK1 PAPSS2 FADS2 SCAMP3 RTRAF ECI2 KTN1 BZW2 GOLGA7 RAB18 TFAM CPSF7 DLD ETFB PIP4P1 MOSPD2 CXADR PGM3 MYO1D FARSA PFDN6 XRN2 CNBP SEC63 NRBP1 CTPS1 CYB5R1 MAP2K4 RPL8 PTK7 ELP2 ACP1 TOMM70 EMD GAMT SUN1 MRPL46 TPD52L1 RCN2 IDH1 TOR1AIP1 EEF1D PTRH2 CORO1C VPS51 NRP1 HMGCS1 TPP2 RCC2 LARP1 GNAI1 CPNE3 MTDH APEX1 SPAG5 STK26 MCMBP LIN28B CFL2 PHPT1 TST RPS15A PACC1 RPL17 BCAP31 RFC3 TOMM34 PAFAH1B2 INTS1 ACAA1 PPT1 NIPSNAP1 ELMOD2 RPL28 FNDC3B PITPNA CHCHD3 GPHN IQGAP3 STAT3 SPTBN1 LRRFIP1 NDUFB10 ANP32E MRPS2 GCN1 MTCH1 JUP DVL2 KIF1A SMC1A NCLN CIRBP CAPRIN1 GFM1 PPM1A RACK1 MAVS XPNPEP1 NUTF2 PSME3 TTC1 PRPSAP2 TARDBP HSP90B1 ACSF2 POGLUT3 NSFL1C SDSL ME1 AKAP1 TRIM28 PSMB1 SF3A1 SNAP29 POR NPEPPS CCNB1 TBC1D24 POLR2C PSMC6 TNRC6B NUDC ARFGAP2 ACAT2 ECPAS MAP2K1 RAB11FIP1 MRPL39 NARS1 NF1 DDX19A PSMC1 CTBP2 TMX2 VTA1 OSBPL8 RPS29 U2AF1 BUB1B AFG3L2 SF3B6 SEPTIN9 CPD SGPL1 RPL30 HACL2 AFDN SKIC2 STXBP4 TSFM GMPS DERL2 MCM5 MRPL13 ABCF1 CDC123 BCAP29 PSMB4 SUCLG2 ATP6V0D1 APAF1 RAB8B FDPS SUCLA2 RDX IMMT SEPTIN10 ENAH RPS13 CYRIB NUDCD3 SCRN1 GINM1 PRDX6 NRDC CLN6 SMC2 AARSD1 ZNF326 YWHAH DRG2 FHL2 SYNCRIP TRIM4 SPCS1 TRIM25 DCTN3
Column: LSA-2021-01202_SdataF1_F2_F3_F4_F5_F6.xlsx-Fig1D-Gene_names

Genes (16): UBXN6 PTPN11 PXN LASP1 GMDS EMD FLOT1 IRS4 ESYT1 FAF2 PIN4 APLP2 CNP LYN SHC1 ESYT2
Column: LSA-2021-01202_SdataF1_F2_F3_F4_F5_F6.xlsx-Fig2-Gene_names

Genes (14): ESYT2 UBXN6 CNP EMD FAF2 SHC1 PTPRF MAP4K4 APLP2 ESYT1 LASP1 PIN4 ALK PTPN11
Column: LSA-2021-01202_SdataF1_F2_F3_F4_F5_F6.xlsx-Fig3-Gene_names

Genes (19): UBXN6 MAP4K4 PTPRF PIN4 FLOT1 IRS4 FAF2 ESYT2 PXN EMD LYN GMDS ESYT1 ALK SHC1 CNP APLP2 LASP1 PTPN11
Column: LSA-2021-01202.nxml--Gene_names
Caption: between the up-regulated phosphoproteome and ALK interactome as candidate ALK substrates (Fig 1E and **Table 1**)  Identified phosphorylation sites of ALK substrate candidatesALKALK; LTKANXA2; ANXA2P2APLP2CNPCYFIP1; CYFIP2EMDESYT1ESYT2FAF2FLOT1GMDSIRS4LASP1LYNMAP4K4PIN4PTPN11PTPRFPTPRF; PTPRD; PTPRSPXNSHC1SMAD3; SMAD9; SMAD2; SMAD5; SMAD1UBXN6

Paper: PMC9069051
